Source: Rummagene, which extracts columns of genes from supplementary tables. Genes are given as human symbols even where the study used another organism, and not in the table's order.

Genes (96): BOK TNFRSF12A SGK1 TKT SERPINB8 CPXM1 AMD1 EPB41L4B SQLE CIDEC HSPA13 PRSS23 NOP58 SLC38A1 SVBP CDH11 AQP7 TSPAN15 SLC33A1 ACSM5 AKR1C2 SEC24D S100B FAS SLCO2A1 MORF4L2 GPD1 THRSP ALDH4A1 AKR1C1 APOL1 PTGIS RELN ME1 TRARG1 SLC20A1 SLC19A3 OSMR SLC2A4 GYG2 NPR3 LPL PRKCA SORT1 CCL21 GLYAT SLC35B1 DPT GPRC5A SDC4 RAI14 CES1 PNPLA3 MMRN1 LIPE SIPA1L2 MAPT SERPINB2 AGPAT2 CRISPLD2 MTURN YPEL2 ADGRD1 P2RY12 GRAMD2B PDIA6 PARP9 GPLD1 BDKRB1 ALAS2 CACNB2 MLLT11 PRXL2A PHLDA3 AQP1 SRPRB AOC3 GFPT2 ASCC3 PIEZO2 RRAGD APOB MTARC1 BANK1 TMEM39A SLFN13 DNAJB9 HAS1 ALDH1A3 PFKFB1 EHHADH MACIR DGAT2 RETSAT PDE3B SPCS3
Column: v1.xml-Table_2-SYMBOL

Genes (36): NPNT DCLK1 DES HAND2 TM4SF1 PMP22 PLLP SPTBN1 MARCKSL1 SLC38A1 NNMT RDH10 LPAR5 PAPLN ADRA2C DAPK1 SLC7A8 LAMB2 SRRM2 HAS1 SEMA3G GFPT2 CRB2 ABLIM1 PODXL HSPG2 NKX3-1 RCAN2 MGLL GATA6 KNDC1 TRNP1 FCMR KLK5 PAMR1 TSPAN15
Column: v1.xml-Table_4-SYMBOL

Paper: PMC5987212
